Paper: PMC9437273
Gene lists read by software from the paper's tables and supplementary files (Rummagene). Names were converted to human gene symbols, whatever the organism studied; row order is not kept.

Column: fmolb-09-963635.nxml--Closest_human_homolog
Caption: fly genome for putative importin genes and identified 4 alpha and 16 beta importins (**Table 1**)  Importins of Drosophila melanogaster. References: [1] Virágh et al., 2012; [2] Mason et al., 2009; [3] Mason et al., 2002; [4] Máthé et al., 2000; [5] Kimura and Imamoto, 2014; [6] Lippai et al., 2000; [7] Boeynaems et al., 2016; [8] Mosca and Schwarz, 2010; [9] VanKuren and Long, 2018; [10] Sokolova et al., 2018; [11] Palacios et al., 2021; [12] Bhattacharya and Steward 2002; [13] Betrán and Long 2003KPNA6KPNA2KPNA4-CSE1LKPNB1IPO4IPO5IPO7IPO9IPO11IPO13XPO1XPO5TNPO1TNPO1, TNPO2TNPO3NUTF2
Genes (16): KPNA6, IPO4, KPNA2, IPO5, TNPO1, IPO9, IPO13, TNPO3, XPO5, KPNB1, NUTF2, IPO7, IPO11, XPO1, CSE1L, KPNA4
